Paper: PMC11415334
Source: Rummagene, which extracts columns of genes from supplementary tables. Genes are given as human symbols even where the study used another organism, and not in the table's order.

Column: 12672_2024_983_MOESM1_ESM.docx-3-Hub-genes
Genes (6): COL4A6, FLRT3, KRT15, LAMB3, MYOF, SLC14A1
